Source: Rummagene, which extracts columns of genes from supplementary tables. Genes are given as human symbols even where the study used another organism, and not in the table's order.

Genes (9): CD14 CD163 FCGR1A PTPRC CD34 KIT MRC1 NCAM1 CD68
Column: 12885_2026_16765_MOESM3_ESM.docx-6-Marker

Paper: PMC13779897
